Source: Rummagene, which extracts columns of genes from supplementary tables. Genes are given as human symbols even where the study used another organism, and not in the table's order.

Genes (10): GAPDH KIF20B LYAR MSH2 NOTCH1 PRIM1 RCOR2 SART1 SP1 STAT3
Column: Table2.docx-0-RCOR2

Genes (279): ABCB1 ACE ACE2 ADA ADAM17 ADIPOQ ADM ADORA2B AHR AJUBA AKT1 ALB ALKBH5 ANG ANGPT1 ANGPT2 ANGPTL4 APLN AQP1 AR ARNT ARNT2 ATF4 ATM ATR BAD BAX BCL2 BCL2L1 BDNF BECN1 BHLHE40 BIRC5 BNIP3 BNIP3L BSG CA9 CAMK4 CASP3 CASP9 CAT CCL2 CCL5 CCN2 CCND1 CD36 CDH1 CDH5 CDKN1A CDKN1B CHRDL1 CITED2 CKB COL1A1 CREB1 CREBBP CRP CTNNB1 CUL2 CXCL12 CXCL8 CXCR4 CYB5A CYB5R3 CYCS DDIT3 DDIT4 DICER1 DPP4 EDN1 EGFR EGLN1 EGLN2 EGLN3 EGR1 EIF2S1 EIF4E EIF4EBP1 ELOB ELOC ENG ENO1 ENO2 EP300 EPAS1 EPO EPOR ERBB2 ERO1A ESR1 ETS1 F3 FAM162A FGF2 FLCN FLT1 FN1 FOS FOXO3 FUNDC1 FURIN FZD4 GAPDH GDF15 HDAC1 HGF HIF1A HIF1AN HIF3A HIGD1A HIGD1B HIGD1C HIGD2A HIGD2B HILPDA HIPK2 HK2 HLA-DRB1 HMGB1 HMOX1 HMOX2 HP1BP3 HSP90AA1 HSP90B1 HSPA4 HSPA5 HYOU1 ICAM1 IFNG IGF1 IGF2 IGFBP1 IGFBP3 IL10 IL1B IL6 ING4 INS JUN KCNB1 KDM3A KDR KLHL20 LDHA LEP LIMD1 LOX LOXL2 LRP5 MANF MAP2K1 MAPK1 MAPK14 MAPK3 MAPK8 MB MBP MDM2 MET MGARP MIF MMP14 MMP2 MMP9 MTOR MUC1 MYC NAA10 NDN NDNF NDP NDRG1 NFE2L2 NFKB1 NFKBIA NGB NOL3 NOS1 NOS2 NOS3 NOTCH1 NOX4 NPPA NRP1 OPRD1 P4HTM PARP1 PDGFB PDK1 PDK3 PFKFB4 PGF PGK1 PIK3CA PIK3CG PKM PLAU PLAUR PLEKHN1 PLK3 PLOD2 PPARA PPARG PRKAA1 PRKAA2 PSMA7 PTEN PTGS2 RAC1 RBPJ RBX1 RELA REST RGS5 RHOA RORA RWDD3 S100B SART1 SDHB SENP1 SERPINE1 SERPINF1 SESN2 SETD2 SFTPC SIAH1 SIAH2 SIRT1 SIRT2 SLC16A1 SLC1A3 SLC2A1 SLC2A3 SLC8A1 SMAD3 SNAI1 SNRPB SOD1 SOD2 SP1 SPP1 SRC STAT3 STC1 TEK TERT TFRC TGFB1 TGFB3 TH THBS1 TIGAR TIMP1 TLR4 TNF TP53 TRIB3 TSPAN12 TWIST1 TXN TYMP UBC UBE2D1 USP19 USP28 VCAM1 VEGFA VEGFB VEGFC VEGFD VHL VIM WDR83 WTIP XDH ZEB1 ZFP36 ZNF408
Column: Table5.xlsx-Relevance_score_3-Gene_Symbol

Genes (49): ACOT7 ADM AK4 ANKRD37 ANLN BNIP3 CA9 CDKN3 CHCHD2 CORO1C CTSV DDIT4 ENO1 ESRP1 GAPDH GPI HILPDA HK2 KIF20A KIF4A LDHA LRRC42 MAD2L2 MAP7D1 MCTS1 MIF MRGBP MRPL13 MRPL15 MRPS17 P4HA1 PFKP PGAM1 PGK1 PNP PSMA7 PSRC1 SEC61G SHCBP1 SLC16A1 SLC25A32 SLC2A1 TPI1 TUBA1A TUBA1C TUBB6 UTP11 VEGFA YKT6
Column: Table5.xlsx-GSEA-NDRG1

Genes (397): A4GALT ABCC4 ABHD12 ACLY ACTR5 ACYP1 ADCK2 AHSA1 AKR1B10 ALG6 ALKBH2 ANAPC4 ANGEL2 APOO ARID3B ARV1 ASNS ASPM ATP5MC1 ATRIP AURKA AURKB BANF1 BCS1L BIRC5 BIRC7 BLM BLTP2 BRI3BP BUB1B CA12 CA5B CACYBP CAD CASP2 CATSPER1 CCDC138 CCDC14 CCN5 CCNA2 CCNB1 CCNF CCNO CCT5 CDC123 CDC20 CDC25A CDC25C CDC7 CDCA2 CDCA3 CDCA4 CDCA7 CDCA8 CDK5 CDK6 CDKN3 CDT1 CENPA CENPB CENPE CENPF CENPI CENPK CENPM CENPO CEP55 CHAF1A CHAF1B CHCHD3 CHEK1 CHRNA5 CHST10 CHST3 CIP2A CKAP2 CKLF CKS2 COL7A1 COPS6 CPSF6 CRYBB2 CSE1L CSRP2 CSTF2 DARS2 DCK DCLRE1B DCTPP1 DDIT3 DDIT4 DDX41 DEPDC1 DEPDC1B DHDH DHX9 DKK1 DLGAP5 DNAAF10 DNAJB11 DNAJB6 DNAJC9 DNMT1 DOLK DONSON DSCC1 DTL DTNA DUS1L DUT DYNLT2B E2F2 ECT2 EGLN3 EME1 EPDR1 ESCO2 EXO1 EXOSC2 EXOSC8 FAM111A FAM111B FAM13A FANCB FANCG FANCI FASN FBXO5 FDPS FEN1 FERMT1 FHL3 FIBCD1 FKBP14 FLVCR1 FN3KRP FOS FOXD1 FOXM1 FOXRED2 FSCN2 FTSJ3 G6PD GADD45B GALR2 GINS2 GINS3 GINS4 GMNN GNB1L GNPDA1 GTF3C2 GYS1 H2BC21 HABP4 HASPIN HCFC1 HDAC1 HDAC4 HELLS HLA-G HMBS HMMR HNRNPA1 HNRNPA3 HSPA14 HSPA1A HSPA1B HSPA4 HSPB1 HSPH1 IGFBP3 ILF3 INTS3 IRX3 ITGA5 ITGAE KAT2A KIF20A KIF20B KIF23 KIF2C KIF4A LBR LOX LRP11 LRP8 LSM4 LYAR MAD2L1 MANEAL MCM2 MCM3 MCM4 MCM5 MCM6 MCM7 MCRS1 MCTS1 MED10 MELK METTL13 METTL3 MIIP MRPL24 MRPL52 MRPS23 MRTO4 MSH2 MT1X MTG1 NAE1 NBEAL2 NCAPD2 NCAPG NCKIPSD NCOA5 NDC80 NDRG1 NEDD8 NEIL3 NEK2 NFXL1 NHP2 NME1 NOL11 NOL3 NOP56 NQO1 NUAK1 NUF2 NUP107 NUP155 NUP188 NUP37 NUP42 NUP62 NUP85 NXT2 P4HA2 PA2G4 PALLD PAQR4 PARP1 PBK PCNA PCSK9 PDSS1 PFAS PFDN6 PFKFB4 PHF14 PHF19 PHF21A PHLDA2 PIK3IP1 PIR PITX1 PKP4 PLAC8 PLIN2 PLK1 PNCK POLA2 POLE2 POLG2 POLQ POLR1G POLR2L POLR3K POP1 PPFIA4 PPIH PPP1R3E PRC1 PRICKLE4 PRIM1 PRR11 PRR7 PSME3 PSPH PUSL1 RACGAP1 RAN RANGAP1 RBM15B RBM45 RCC2 RCN2 RCOR2 RDH13 REXO4 RFC3 RFC4 RFWD3 RFX5 RHOQ RPIA RPUSD1 RRAS RRM1 RRM2 RRP15 RRP7A RRS1 RUMY4 RUVBL1 SAAL1 SAC3D1 SACK1D SDF2L1 SETMAR SKA1 SKA2 SKP2 SLBP SLC22A5 SLC25A19 SLC2A14 SLC38A6 SLC46A1 SLC5A6 SLC6A8 SLC7A11 SLC7A6 SMTN SNRPC SNRPD1 SNRPF SOX18 SPAG4 SPC25 SPIN4 SQLE STC1 STRBP STX10 STXBP5 STXBP6 TACC3 TAF4 TAP2 TARBP1 TBC1D7 TCHP TFCP2 TIGD5 TIMELESS TIPIN TLE6 TMEM201 TMEM45B TNFRSF21 TOP2A TOR3A TPX2 TROAP TSEN2 TSEN54 TSPAN8 TTC13 TTF2 TTK TTL TUBA1A TUFT1 TUSC2 TXN TYMS TYSND1 UBE2T UBL4A UCN2 UHRF1 USP1 USP39 WDR12 WDR4 WDR54 WFS1 XPO1 XRCC3 YEATS2 ZFP36 ZMYM1 ZMYND19 ZNF114 ZNF142 ZNF165 ZNF232 ZNF30 ZNF416 ZNF503 ZNF512B ZNF518A ZSCAN16 ZWILCH
Column: Table5.xlsx-Reference-Gene

Genes (689): A4GALT ABCB1 ABCC4 ABHD12 ACE ACE2 ACLY ACOT7 ACTR5 ACYP1 ADA ADAM17 ADCK2 ADIPOQ ADM ADORA2B AHR AHSA1 AJUBA AK4 AKR1B10 AKT1 ALB ALG6 ALKBH2 ALKBH5 ANAPC4 ANG ANGEL2 ANGPT1 ANGPT2 ANGPTL4 ANKRD37 ANLN APLN APOO AQP1 AR ARID3B ARNT ARNT2 ARV1 ASNS ASPM ATF4 ATM ATP5MC1 ATR ATRIP AURKA AURKB BAD BANF1 BAX BCL2 BCL2L1 BCS1L BDNF BECN1 BHLHE40 BIRC5 BIRC7 BLM BLTP2 BNIP3 BNIP3L BRI3BP BSG BUB1B CA12 CA5B CA9 CACYBP CAD CAMK4 CASP2 CASP3 CASP9 CAT CATSPER1 CCDC138 CCDC14 CCL2 CCL5 CCN2 CCN5 CCNA2 CCNB1 CCND1 CCNF CCNO CCT5 CD36 CDC123 CDC20 CDC25A CDC25C CDC7 CDCA2 CDCA3 CDCA4 CDCA7 CDCA8 CDH1 CDH5 CDK5 CDK6 CDKN1A CDKN1B CDKN3 CDT1 CENPA CENPB CENPE CENPF CENPI CENPK CENPM CENPO CEP55 CHAF1A CHAF1B CHCHD2 CHCHD3 CHEK1 CHRDL1 CHRNA5 CHST10 CHST3 CIP2A CITED2 CKAP2 CKB CKLF CKS2 COL1A1 COL7A1 COPS6 CORO1C CPSF6 CREB1 CREBBP CRP CRYBB2 CSE1L CSRP2 CSTF2 CTNNB1 CTSV CUL2 CXCL12 CXCL8 CXCR4 CYB5A CYB5R3 CYCS DARS2 DCK DCLRE1B DCTPP1 DDIT3 DDIT4 DDX41 DEPDC1 DEPDC1B DHDH DHX9 DICER1 DKK1 DLGAP5 DNAAF10 DNAJB11 DNAJB6 DNAJC9 DNMT1 DOLK DONSON DPP4 DSCC1 DTL DTNA DUS1L DUT DYNLT2B E2F2 ECT2 EDN1 EGFR EGLN1 EGLN2 EGLN3 EGR1 EIF2S1 EIF4E EIF4EBP1 ELOB ELOC EME1 ENG ENO1 ENO2 EP300 EPAS1 EPDR1 EPO EPOR ERBB2 ERO1A ESCO2 ESR1 ESRP1 ETS1 EXO1 EXOSC2 EXOSC8 F3 FAM111A FAM111B FAM13A FAM162A FANCB FANCG FANCI FASN FBXO5 FDPS FEN1 FERMT1 FGF2 FHL3 FIBCD1 FKBP14 FLCN FLT1 FLVCR1 FN1 FN3KRP FOS FOXD1 FOXM1 FOXO3 FOXRED2 FSCN2 FTSJ3 FUNDC1 FURIN FZD4 G6PD GADD45B GALR2 GAPDH GDF15 GINS2 GINS3 GINS4 GMNN GNB1L GNPDA1 GPI GTF3C2 GYS1 H2BC21 HABP4 HASPIN HCFC1 HDAC1 HDAC4 HELLS HGF HIF1A HIF1AN HIF3A HIGD1A HIGD1B HIGD1C HIGD2A HIGD2B HILPDA HIPK2 HK2 HLA-DRB1 HLA-G HMBS HMGB1 HMMR HMOX1 HMOX2 HNRNPA1 HNRNPA3 HP1BP3 HSP90AA1 HSP90B1 HSPA14 HSPA1A HSPA1B HSPA4 HSPA5 HSPB1 HSPH1 HYOU1 ICAM1 IFNG IGF1 IGF2 IGFBP1 IGFBP3 IL10 IL1B IL6 ILF3 ING4 INS INTS3 IRX3 ITGA5 ITGAE JUN KAT2A KCNB1 KDM3A KDR KIF20A KIF20B KIF23 KIF2C KIF4A KLHL20 LBR LDHA LEP LIMD1 LOX LOXL2 LRP11 LRP5 LRP8 LRRC42 LSM4 LYAR MAD2L1 MAD2L2 MANEAL MANF MAP2K1 MAP7D1 MAPK1 MAPK14 MAPK3 MAPK8 MB MBP MCM2 MCM3 MCM4 MCM5 MCM6 MCM7 MCRS1 MCTS1 MDM2 MED10 MELK MET METTL13 METTL3 MGARP MIF MIIP MMP14 MMP2 MMP9 MRGBP MRPL13 MRPL15 MRPL24 MRPL52 MRPS17 MRPS23 MRTO4 MSH2 MT1X MTG1 MTOR MUC1 MYC NAA10 NAE1 NBEAL2 NCAPD2 NCAPG NCKIPSD NCOA5 NDC80 NDN NDNF NDP NDRG1 NEDD8 NEIL3 NEK2 NFE2L2 NFKB1 NFKBIA NFXL1 NGB NHP2 NME1 NOL11 NOL3 NOP56 NOS1 NOS2 NOS3 NOTCH1 NOX4 NPPA NQO1 NRP1 NUAK1 NUF2 NUP107 NUP155 NUP188 NUP37 NUP42 NUP62 NUP85 NXT2 OPRD1 P4HA1 P4HA2 P4HTM PA2G4 PALLD PAQR4 PARP1 PBK PCNA PCSK9 PDGFB PDK1 PDK3 PDSS1 PFAS PFDN6 PFKFB4 PFKP PGAM1 PGF PGK1 PHF14 PHF19 PHF21A PHLDA2 PIK3CA PIK3CG PIK3IP1 PIR PITX1 PKM PKP4 PLAC8 PLAU PLAUR PLEKHN1 PLIN2 PLK1 PLK3 PLOD2 PNCK PNP POLA2 POLE2 POLG2 POLQ POLR1G POLR2L POLR3K POP1 PPARA PPARG PPFIA4 PPIH PPP1R3E PRC1 PRICKLE4 PRIM1 PRKAA1 PRKAA2 PRR11 PRR7 PSMA7 PSME3 PSPH PSRC1 PTEN PTGS2 PUSL1 RAC1 RACGAP1 RAN RANGAP1 RBM15B RBM45 RBPJ RBX1 RCC2 RCN2 RCOR2 RDH13 RELA REST REXO4 RFC3 RFC4 RFWD3 RFX5 RGS5 RHOA RHOQ RORA RPIA RPUSD1 RRAS RRM1 RRM2 RRP15 RRP7A RRS1 RUMY4 RUVBL1 RWDD3 S100B SAAL1 SAC3D1 SACK1D SART1 SDF2L1 SDHB SEC61G SENP1 SERPINE1 SERPINF1 SESN2 SETD2 SETMAR SFTPC SHCBP1 SIAH1 SIAH2 SIRT1 SIRT2 SKA1 SKA2 SKP2 SLBP SLC16A1 SLC1A3 SLC22A5 SLC25A19 SLC25A32 SLC2A1 SLC2A14 SLC2A3 SLC38A6 SLC46A1 SLC5A6 SLC6A8 SLC7A11 SLC7A6 SLC8A1 SMAD3 SMTN SNAI1 SNRPB SNRPC SNRPD1 SNRPF SOD1 SOD2 SOX18 SP1 SPAG4 SPC25 SPIN4 SPP1 SQLE SRC STAT3 STC1 STRBP STX10 STXBP5 STXBP6 TACC3 TAF4 TAP2 TARBP1 TBC1D7 TCHP TEK TERT TFCP2 TFRC TGFB1 TGFB3 TH THBS1 TIGAR TIGD5 TIMELESS TIMP1 TIPIN TLE6 TLR4 TMEM201 TMEM45B TNF TNFRSF21 TOP2A TOR3A TP53 TPI1 TPX2 TRIB3 TROAP TSEN2 TSEN54 TSPAN12 TSPAN8 TTC13 TTF2 TTK TTL TUBA1A TUBA1C TUBB6 TUFT1 TUSC2 TWIST1 TXN TYMP TYMS TYSND1 UBC UBE2D1 UBE2T UBL4A UCN2 UHRF1 USP1 USP19 USP28 USP39 UTP11 VCAM1 VEGFA VEGFB VEGFC VEGFD VHL VIM WDR12 WDR4 WDR54 WDR83 WFS1 WTIP XDH XPO1 XRCC3 YEATS2 YKT6 ZEB1 ZFP36 ZMYM1 ZMYND19 ZNF114 ZNF142 ZNF165 ZNF232 ZNF30 ZNF408 ZNF416 ZNF503 ZNF512B ZNF518A ZSCAN16 ZWILCH
Column: Table5.xlsx-Merge-Hypoxia_related_genes

Genes (115): ACE ADM AKT1 ALKBH5 ANGPT2 ANGPTL4 ARNT BAX BCL2 BDNF BNIP3 CA9 CAMK4 CASP3 CASP9 CCL2 CITED2 COL1A1 CREB1 CREBBP CRP CTNNB1 CUL2 CXCL12 CXCL8 CXCR4 CYB5R3 DDIT4 EDN1 EGFR EGLN1 EGLN2 EGLN3 EGR1 ELOC ENG EP300 EPAS1 EPO EPOR FAM162A FGF2 FLT1 FUNDC1 HIF1A HIF1AN HIF3A HIGD1A HIGD1B HIGD1C HIGD2A HIGD2B HILPDA HIPK2 HK2 HMOX1 HSP90AA1 HYOU1 IGF1 IL1B IL6 INS JUN KDR LEP LRP5 MAPK1 MAPK14 MGARP MMP2 MMP9 MTOR MYC NDP NDRG1 NFE2L2 NFKB1 NOS1 NOS2 NOS3 NOTCH1 P4HTM PDK1 PFKFB4 PGF PIK3CG PSMA7 PTEN PTGS2 REST RORA RWDD3 SDHB SERPINE1 SESN2 SETD2 SFTPC SIAH2 SIRT1 SLC2A1 SOD1 SP1 SRC STAT3 TGFB1 TH THBS1 TIGAR TLR4 TNF TP53 VEGFA VEGFC VHL XDH
Column: Table5.xlsx-Merge-Hypoxia_related_genes_1

Genes (115): ABCB1 ADA ADAM17 ADIPOQ ADORA2B AHR AJUBA ALB ANGPT1 AR ARNT2 ATF4 ATM BECN1 BHLHE40 BNIP3L BSG CAT CCN2 CD36 CDH1 CDH5 CDKN1A CHRDL1 CKB CYB5A CYCS DDIT3 DICER1 DPP4 EIF4EBP1 ELOB ENO1 ENO2 ERO1A ESR1 ETS1 F3 FLCN FN1 FOXO3 FZD4 HDAC1 HGF HLA-DRB1 HMGB1 HP1BP3 HSPA4 ICAM1 IFNG IGFBP1 IGFBP3 IL10 KCNB1 KLHL20 LDHA LIMD1 LOX LOXL2 MAPK3 MAPK8 MB MBP MDM2 MIF MMP14 NAA10 NDN NFKBIA NGB NOL3 NOX4 OPRD1 PDGFB PGK1 PKM PLAUR PLK3 PPARA PPARG PRKAA1 PRKAA2 RAC1 RBPJ RBX1 RHOA SART1 SENP1 SERPINF1 SIAH1 SIRT2 SLC16A1 SLC1A3 SLC2A3 SLC8A1 SMAD3 SNAI1 SOD2 SPP1 TEK TFRC TGFB3 TSPAN12 TWIST1 TXN TYMP UBC UBE2D1 USP19 USP28 VEGFB WDR83 ZEB1 ZFP36 ZNF408
Column: Table5.xlsx-Merge-Unnamed_12

Genes (115): ACE2 ACOT7 AK4 ANG ANKRD37 ANLN APLN AQP1 ATP5MC1 ATR BAD BCL2L1 BIRC5 BRI3BP CCL5 CCND1 CCT5 CDC20 CDCA7 CDKN1B CDKN3 CHCHD2 CIP2A CORO1C CSRP2 CTSV DNMT1 DYNLT2B EIF2S1 EIF4E ERBB2 ESRP1 FAM111A FANCB FOS FOXM1 FURIN G6PD GAPDH GDF15 GINS4 GNB1L GPI HASPIN HMOX2 HSP90B1 HSPA1A HSPA5 IGF2 ING4 KDM3A KIF20A KIF4A LRP11 LRRC42 MAD2L2 MANF MAP2K1 MAP7D1 MCM5 MCTS1 MET MRGBP MRPL13 MRPL15 MRPS17 MUC1 NDNF NPPA NRP1 P4HA1 PARP1 PCSK9 PDK3 PFKP PGAM1 PHF21A PIK3CA PLAU PLEKHN1 PLOD2 PNP POLR1G PPP1R3E PRR7 PSRC1 RELA RFC4 RFX5 RGS5 RHOQ S100B SEC61G SHCBP1 SLC25A32 SNRPB SPIN4 STC1 TERT TIMELESS TIMP1 TMEM201 TNFRSF21 TPI1 TRIB3 TUBA1A TUBA1C TUBB6 UTP11 VCAM1 VEGFD VIM WDR4 WTIP YKT6
Column: Table5.xlsx-Merge-Unnamed_13

Genes (115): A4GALT ACYP1 AHSA1 APOO ARV1 BCS1L BIRC7 CA12 CASP2 CATSPER1 CCDC14 CDC7 CDT1 CENPB CENPE CENPF CENPO CHAF1B CHST10 CKLF CKS2 COL7A1 CPSF6 DARS2 DCTPP1 DEPDC1B DHDH DKK1 DNAAF10 DOLK DUT ECT2 FANCG FHL3 FLVCR1 FTSJ3 GNPDA1 GYS1 H2BC21 HDAC4 HELLS HNRNPA3 ITGAE KIF23 LRP8 LSM4 MANEAL MCM2 MCM3 MCM6 MCRS1 MED10 METTL3 MRPL24 MRPS23 NAE1 NBEAL2 NCKIPSD NEDD8 NME1 NOP56 NQO1 NUP107 NUP37 P4HA2 PALLD PHF14 PHLDA2 PLAC8 POLG2 POLQ POLR3K PPFIA4 PRC1 PUSL1 RANGAP1 RBM15B RBM45 RCN2 RFC3 RFWD3 RRAS RRM1 RRM2 RRP15 RRP7A RUMY4 RUVBL1 SACK1D SKA1 SKP2 SLC22A5 SLC2A14 SLC38A6 SLC46A1 SNRPF SOX18 STXBP6 TAP2 TBC1D7 TCHP TIGD5 TSEN54 TSPAN8 TTK TTL TYMS UBE2T UHRF1 WDR12 XPO1 XRCC3 ZMYM1 ZNF165 ZNF232
Column: Table5.xlsx-Merge-Unnamed_14

Genes (115): ABCC4 ACLY ACTR5 ADCK2 ALKBH2 ASNS ATRIP AURKA BANF1 BUB1B CA5B CAD CDC25A CDCA2 CDCA4 CDCA8 CENPM CHAF1A CHEK1 CHST3 CKAP2 DCK DDX41 DHX9 DLGAP5 DNAJB6 DNAJC9 DONSON DTNA DUS1L EME1 EPDR1 ESCO2 EXOSC2 FAM111B FBXO5 FDPS FEN1 FERMT1 FIBCD1 FKBP14 FOXD1 FSCN2 GADD45B GINS2 GTF3C2 HLA-G HMBS HNRNPA1 HSPB1 HSPH1 ITGA5 KAT2A LBR LYAR MAD2L1 MCM4 MCM7 MELK METTL13 MSH2 MT1X MTG1 NCAPG NCOA5 NEIL3 NEK2 NHP2 NUAK1 NUF2 NUP188 NXT2 PA2G4 PBK PDSS1 PFAS PIK3IP1 PIR PITX1 PKP4 PLK1 POP1 PRICKLE4 PSME3 RAN RCC2 RPUSD1 SAC3D1 SDF2L1 SETMAR SLBP SLC6A8 SLC7A11 SLC7A6 SMTN SNRPD1 SPAG4 TAF4 TARBP1 TFCP2 TMEM45B TOR3A TPX2 TUFT1 TYSND1 USP1 USP39 YEATS2 ZNF114 ZNF142 ZNF416 ZNF503 ZNF512B ZNF518A ZWILCH
Column: Table5.xlsx-Merge-Unnamed_15

Genes (114): ABHD12 AKR1B10 ALG6 ANAPC4 ANGEL2 ARID3B ASPM AURKB BLM BLTP2 CACYBP CCDC138 CCN5 CCNA2 CCNB1 CCNF CCNO CDC123 CDC25C CDCA3 CDK5 CDK6 CENPA CENPI CENPK CEP55 CHCHD3 CHRNA5 COPS6 CRYBB2 CSE1L CSTF2 DCLRE1B DEPDC1 DNAJB11 DSCC1 DTL E2F2 EXO1 EXOSC8 FAM13A FANCI FASN FN3KRP FOXRED2 GALR2 GINS3 GMNN HABP4 HCFC1 HMMR HSPA14 HSPA1B ILF3 INTS3 IRX3 KIF20B KIF2C MIIP MRPL52 MRTO4 NCAPD2 NDC80 NFXL1 NOL11 NUP155 NUP42 NUP62 NUP85 PAQR4 PCNA PFDN6 PHF19 PLIN2 PNCK POLA2 POLE2 POLR2L PPIH PRIM1 PRR11 PSPH RACGAP1 RCOR2 RDH13 REXO4 RPIA RRS1 SAAL1 SKA2 SLC25A19 SLC5A6 SNRPC SPC25 SQLE STRBP STX10 STXBP5 TACC3 TIPIN TLE6 TOP2A TROAP TSEN2 TTC13 TTF2 TUSC2 UBL4A UCN2 WDR54 WFS1 ZMYND19 ZNF30 ZSCAN16
Column: Table5.xlsx-Merge-Unnamed_16

Genes (14): EEF1B2 METTL18 PFDN4 POLR2K RPL17 RPL22L1 RPL23 RPL31 RPL36A RPL9 RPS27L RPS3A RPS7 RSL24D1
Column: Table6.xls-Supplementary_Table_6-node1; Table6.xls-Supplementary_Table_6-node2

Genes (5): RPL23 RPL31 RPL9 RPS27L RSL24D1
Column: Table7.xls-Supplementary_Table_7-geneName

Genes (43): AR CEBPA CEBPB CREB1 CTCF EGR1 ELF1 EP300 ERG ESR1 ETS1 FOS FOSL2 FOXA1 FOXA2 GABPA GATA1 GATA2 GATA6 HNF4A HOXB13 JUN MAX MAZ MYC NR3C1 NRF1 POLR2A RAD21 RELA RUNX1 SMC3 SPI1 STAG1 STAT3 TAL1 TBP TCF12 TEAD4 TP53 USF1 USF2 YY1
Column: Table8.xls-Supplementary_Table_8-Transcription_factor

Genes (9): EEF1B2 RPL17 RPL23 RPL31 RPL36A RPL9 RPS27L RPS7 RSL24D1
Column: Table8.xls-Supplementary_Table_8-symbol

Paper: PMC12341000
